Gene lists read by software from the paper's tables and supplementary files (Rummagene). Names were converted to human gene symbols, whatever the organism studied; row order is not kept.

Genes (6): CD5, CD37, BSG, CD4, TNFRSF8, CD7
Column: fonc-14-1396395.nxml-Table_2-CAR_Target

Paper: PMC11070555
